Source: Rummagene, which extracts columns of genes from supplementary tables. Genes are given as human symbols even where the study used another organism, and not in the table's order.

Genes (7): C6orf47, GPANK1, PRB3, MSH5, CLIC1, BAG6, WHR1
Column: 12864_2018_5098_MOESM12_ESM.docx-0-Module
Caption: centred read counts to ensure no individual outliers driving expression differences [45] (Additional file **12**)  Principal Component Analysis plots of gene expression: Principal components analysis (PCA) plots of total gene expression profiles in A) gill, and B) skin of uninfected (CTL) and Saprolegnia-challenged (INF) Oreochormis niloticus at two stocking densities (H; high, L; low) and time points (24; 24 h post-exposure, 48; 48 h). (DOCX 16 kb)

Paper: PMC6167859
